Source: Rummagene, which extracts columns of genes from supplementary tables. Genes are given as human symbols even where the study used another organism, and not in the table's order.

Genes (2000): A1BG, AAK1, AASDHPPT, ABAT, ABHD14A, ABHD8, ABI2, ABR, ACAA2, ACBD6, ACHE, ACO2, ACOT7, ACSL3, ACTB, ACTL6A, ACTL6B, ACTR10, ACTR1A, ACTR3, ACTR3B, ACYP1, ACYP2, ADGRG1, ADGRL1, ADH5, ADI1, ADIPOR1, ADISSP, ADSL, AFF4, AGPAT1, AGTRAP, AHCY, AHI1, AIF1L, AIP, AK1, AK2, AK3, AKAP12, AKAP9, AKIP1, AKR7A2, ALAS1, ALDH2, ALDH7A1, ALDOA, ALG5, ALPL, AMN1, ANAPC13, ANK2, ANK3, ANKRD12, ANKRD13D, ANKRD36, ANKRD36C, ANKRD39, ANKRD46, ANKS1B, ANP32B, ANP32E, ANTKMT, ANXA5, AP1S1, AP1S2, AP2A2, AP2B1, AP2M1, AP3S1, APBB1, APC, APC2, APEX1, APLP1, APLP2, APP, APPL1, APRT, ARC, ARF1, ARF3, ARF4, ARF5, ARFGAP3, ARG2, ARHGAP33, ARHGAP35, ARHGDIG, ARHGEF12, ARHGEF7, ARHGEF9, ARID4A, ARID4B, ARK2C, ARL2, ARL2BP, ARL4A, ARL4C, ARL6IP1, ARL6IP5, ARL8A, ARMCX1, ARMCX3, ARPC2, ARPC3, ARPC5, ARPP19, ASAH1, ASB8, ASF1B, ASGR1, ASH1L, ASNS, ASPHD1, ATAD1, ATAT1, ATCAY, ATF6B, ATG101, ATIC, ATL1, ATOX1, ATP13A2, ATP1A3, ATP1B1, ATP1B2, ATP2A2, ATP2B1, ATP5F1B, ATP5F1C, ATP5F1D, ATP5F1E, ATP5IF1, ATP5MC1, ATP5MC2, ATP5ME, ATP5MF, ATP5MJ, ATP5MK, ATP5PD, ATP5PF, ATP6AP1, ATP6AP2, ATP6V0A1, ATP6V0B, ATP6V0D1, ATP6V0E1, ATP6V0E2, ATP6V1A, ATP6V1B2, ATP6V1C1, ATP6V1D, ATP6V1E1, ATP6V1F, ATP6V1G1, ATP6V1G2, ATP6V1H, ATP8A2, ATP9A, ATRX, ATXN10, ATXN7L3B, AURKA, AURKB, AZI2, AZIN1, B2M, B3GAT3, B4GALNT1, BAD, BAIAP2, BANF1, BASP1, BAZ1A, BBIP1, BBLN, BCAP31, BCAS2, BCAT1, BCL11A, BCL11B, BCL2L12, BDP1, BEX1, BEX2, BEX3, BEX4, BEX5, BIRC5, BLCAP, BLOC1S1, BLOC1S2, BLOC1S6, BLTP1, BMERB1, BNIP3L, BOC, BOD1, BORCS7, BORCS8, BRMS1, BRSK1, BRWD1, BSDC1, BSG, BTBD10, BTF3, BTF3L4, BTG1, BUD31, C12orf57, C12orf75, C12orf76, C1D, C1QBP, C1orf122, C1orf216, C1orf52, C2orf69, C2orf80, C5orf24, C6orf136, CA11, CA14, CACNB3, CACNG8, CADM1, CADM4, CADPS, CALD1, CALM1, CALM2, CALM3, CALU, CALY, CAMK1, CAMK2B, CAMK2D, CAMK2G, CAMK2N1, CAMKV, CAMLG, CAMSAP2, CAMTA1, CANX, CAPZA2, CARHSP1, CARS1, CBS, CBX6, CC2D1A, CCDC106, CCDC107, CCDC112, CCDC136, CCDC184, CCDC28B, CCDC85B, CCDC88A, CCDC90B, CCN1, CCN2, CCNA2, CCNB1, CCNB1IP1, CCNB2, CCND1, CCND2, CCNG1, CCNH, CCNI, CCSER2, CCT3, CD200, CD59, CD63, CD9, CD99, CDC20, CDC42, CDC42EP3, CDCA4, CDCA7L, CDCA8, CDH2, CDIPT, CDK1, CDK16, CDK4, CDK5, CDK5R1, CDK6, CDKN2D, CDKN3, CDS2, CELF2, CELF3, CELF4, CELF5, CEND1, CENPE, CENPF, CENPH, CENPK, CENPM, CENPN, CENPU, CENPV, CENPW, CEP15, CEP170, CEP19, CFAP20, CFAP36, CFDP1, CHAF1A, CHCHD10, CHCHD2, CHCHD3, CHCHD6, CHD3, CHD5, CHD7, CHD9, CHGA, CHGB, CHLSN, CHMP2A, CHMP2B, CHMP5, CHN2, CHPF, CHRAC1, CHRNB1, CHST1, CIAO2A, CIAO2B, CIRBP, CIRSR, CISD1, CISD2, CITED2, CKS1B, CKS2, CLASP2, CLCN3, CLCN4, CLIC1, CLIP1, CLIP3, CLK1, CLNS1A, CLPP, CLPTM1, CLSPN, CLSTN3, CLTA, CLTB, CLTC, CMAS, CMIP, CMSS1, CMTM3, CMTM6, CMTM7, CNBP, CNIH4, CNN2, CNN3, CNOT4, CNRIP1, CNTN1, CNTNAP2, COA3, COA4, COA8, COL2A1, COMMD3, COMMD7, COMMD9, COMTD1, COPE, COPS6, COPS7A, COPS8, COPS9, COQ10B, COQ7, CORO1A, COTL1, COX17, COX20, COX5B, COX6A1, COX6B1, COX6C, COX7A2, COX7A2L, COX7B, COX7C, COX8A, COXFA4, CPE, CPEB4, CPLX1, CPLX2, CPNE1, CPT1C, CRABP1, CRABP2, CRB2, CREB3, CRIP2, CRMP1, CSNK1E, CSRNP3, CSRP2, CST3, CSTB, CTDNEP1, CTNNA1, CTNNA2, CTNNAL1, CTNND2, CTSA, CTSB, CTSC, CUEDC2, CUTA, CWC15, CXADR, CYB5D2, CYC1, CYCS, CYFIP2, CYP46A1, CYRIB, CYSTM1, CYTH2, CYYR1, DAAM1, DAP, DBI, DCAF13, DCAF7, DCBLD2, DCK, DCLK1, DCTD, DCTN1, DCTN3, DCTN6, DCTPP1, DCX, DDIT3, DDIT4, DDRGK1, DDT, DDX24, DEAF1, DECR1, DEF8, DEK, DGCR6, DGKD, DHFR, DHPS, DHRS13, DHX36, DICER1, DIRAS1, DIRAS3, DKC1, DKK3, DLG4, DLGAP4, DLL3, DLX1, DLX2, DLX5, DLX6, DMAC2, DMTN, DNAJA1, DNAJB11, DNAJB6, DNAJB9, DNAJC1, DNAJC12, DNAJC5, DNER, DNM1, DNM3, DPF1, DPP6, DPPA4, DPYSL2, DPYSL3, DPYSL5, DRAP1, DST, DSTN, DTD1, DTX3, DTYMK, DUSP18, DUSP26, DUSP4, DUSP8, DYNC1H1, DYNC1I1, DYNC1I2, DYNC1LI2, DYNLL1, DYNLL2, DYNLRB1, DYNLT1, DYNLT2B, E2F4, EBAG9, EBP, EBPL, ECH1, ECHS1, ECI2, ECM1, EEF1A1, EEF1B2, EEF1D, EEF2, EFNA3, EFNA4, EFNB1, EGR1, EI24, EID1, EID2B, EIF1, EIF1AY, EIF1B, EIF2S3, EIF3A, EIF3D, EIF3E, EIF3F, EIF3G, EIF3H, EIF3L, EIF3M, EIF4A1, EIF4A2, EIF4A3, EIF4E, EIF4EBP1, EIF4G2, ELAVL1, ELAVL2, ELAVL3, ELAVL4, ELMO1, ELOB, ELOC, ELOVL4, EMC10, EMC3, EMC7, ENC1, ENHO, ENO1, ENO2, ENOPH1, ENSA, ENTPD6, ENY2, EPB41L1, EPC1, EPCAM, EPHA4, EPHX1, EPM2AIP1, EPN1, ERC1, ERG28, ERGIC3, ERLEC1, ERP29, ETFB, EVL, EXOC7, EXOG, EXOSC3, EZH2, EZR, FABP3, FABP5, FABP7, FADS2, FAIM2, FAM110B, FAM131A, FAM171B, FAM174A, FAM177A1, FAM181A, FAM204A, FAM219A, FAM229B, FAM241B, FAM3C, FAT3, FBL, FBLIM1, FBLN1, FBXL15, FBXL2, FBXO21, FBXO3, FBXO44, FBXO9, FBXW7, FEN1, FEZ1, FGD4, FGF12, FGF14, FGF19, FGF9, FGFBP3, FGFR1, FIBP, FIS1, FKBP10, FKBP1B, FKBP2, FKBP4, FKBP8, FLNA, FLOT1, FNBP1L, FNDC4, FNIP2, FOS, FOXG1, FOXM1, FRRS1L, FRZB, FSD1, FST, FSTL1, FTH1, FTL, FUCA1, FUCA2, FUNDC2, FXYD5, FXYD6, FXYD7, FYRD1, FYTTD1, FZD2, FZD7, G3BP1, G3BP2, GABARAPL1, GABARAPL2, GABBR1, GABBR2, GABRA2, GABRA5, GABRB1, GABRB3, GABRG2, GAD1, GAD2, GADD45A, GADD45G, GALNT11, GAMT, GAP43, GAPDH, GAS7, GCSH, GDAP1, GDAP1L1, GDI1, GDI2, GET1, GFOD2, GGNBP2, GHITM, GINS2, GINS4, GJA1, GLI3, GLOD4, GLUL, GMNN, GNAI1, GNAL, GNAO1, GNAQ, GNAS, GNAZ, GNB1, GNB2, GNB5, GNG2, GNG3, GNG4, GNG5, GNL1, GNPDA1, GOLGA7, GOT1, GPAA1, GPATCH4, GPC2, GPI, GPM6A, GPM6B, GPR137, GPR162, GPR85, GPX1, GPX4, GRB2, GRIA1, GRIA2, GRIN2B, GRK4, GSK3B, GSTA4, GSTM3, GSTO1, GSTP1, GTF2H5, GTF3C6, GUK1, GYG1, GYPC, H1-0, H2AJ, H2AX, H2AZ1, H2AZ2, H2BC12, H2BC21, H3-3A, H3-3B, HAGH, HAX1, HCFC1R1, HDAC1, HDAC5, HDGF, HDGFL3, HELLS, HERC1, HERPUD1, HEXIM2, HILPDA, HK1, HLA-A, HLA-C, HMG20B, HMGA1, HMGA2, HMGB1, HMGB2, HMGCR, HMGCS1, HMGN1, HMGN2, HMGN3, HMOX2, HNRNPA0, HNRNPA1, HNRNPA1L2, HNRNPA2B1, HNRNPA3, HNRNPAB, HNRNPC, HNRNPD, HNRNPF, HNRNPH1, HNRNPH2, HNRNPK, HNRNPM, HNRNPU, HOMER3, HOOK2, HOXA2, HOXB1, HOXB2, HPCA, HPCAL4, HPRT1, HRAS, HS3ST3B1, HS6ST2, HSD11B1L, HSD17B10, HSDL1, HSP90AA1, HSPA1A, HSPA8, HSPB1, HSPBP1, HSPD1, HSPE1, HTRA2, HYCC2, IAH1, ICA1, ID2, ID3, IDH3A, IDH3B, IDH3G, IDI1, IDS, IER2, IFI27L1, IFI27L2, IFITM3, IFRD2, IFT43, IGBP1, IGDCC3, IGF2BP1, IGFBP2, IGLON5, ILF2, IMPA2, IMPDH2, INA, INAFM1, INPP1, INSIG1, IP6K2, IPO5, IRF2BPL, IRGQ, IRX2, IRX3, ISCU, ISLR2, ISOC2, ITFG1, ITGB1BP1, ITGB3BP, ITM2B, JAG1, JAKMIP1, JAKMIP2, JPH4, JPT1, JTB, JUN, JUNB, JUND, KBTBD6, KBTBD7, KCNMA1, KCNQ2, KCTD13, KGD4, KIAA0232, KIAA0930, KIAA1191, KIDINS220, KIF1A, KIF1B, KIF21A, KIF22, KIF2A, KIF3A, KIF3B, KIF3C, KIF5A, KIF5B, KIF5C, KIFAP3, KIFC2, KLC1, KLF6, KLHDC2, KLHL23, KMT2E, KMT5B, KPNA2, KPNB1, KRAS, KRT10, KXD1, L1CAM, LAGE3, LAMTOR3, LAMTOR5, LAPTM4A, LBH, LCMT1, LCOR, LDHB, LDOC1, LIN28A, LIN7B, LIN7C, LINGO1, LITAF, LMBR1L, LMBRD1, LMNB1, LMO4, LONRF2, LPIN1, LRATD1, LRIG1, LRP1, LRRC17, LRRC4B, LRRN1, LRRN3, LRTM1, LSAMP, LSM2, LSM4, LSM5, LSM7, LTA4H, LUC7L3, LY6H, LYAR, LYPD1, LYRM2, LYRM4, LYRM9, MACO1, MAD2L1, MAGED1, MAGED2, MAGEF1, MAGEH1, MAGOH, MAP1A, MAP1B, MAP1LC3A, MAP1LC3B, MAP2, MAP2K5, MAP3K13, MAP4, MAP6, MAP9, MAPK3, MAPK6, MAPK8, MAPK8IP1, MAPKAPK3, MAPRE2, MAPRE3, MAPT, MAT2B, MATCAP1, MATR3, MAX, MAZ, MCM2, MCM3, MCM5, MCM6, MCM7, MCOLN1, MCRIP2, MCRS1, MCTS1, MDFI, MDH1, MDH2, MDK, MEAF6, MED10, MED19, MED28, MED29, MEF2C, MEIS1, MEIS2, MEST, METTL26, MFAP2, MFF, MFGE8, MGST1, MGST3, MICOS13, MICU3, MIEN1, MINDY2, MIS18A, MKI67, MKRN1, MLF2, MLLT11, MLLT3, MND1, MOAP1, MOB4, MOCS2, MORF4L1, MORF4L2, MPC1, MPC2, MPHOSPH8, MPPED2, MPST, MRAS, MRFAP1, MRFAP1L1, MRNIP, MRPL11, MRPL12, MRPL14, MRPL21, MRPL3, MRPL33, MRPL34, MRPL40, MRPL41, MRPL42, MRPL44, MRPL51, MRPS27, MSMO1, MSN, MSRB1, MT-ATP6, MT-CO1, MT-ND2, MT-ND4, MT-ND4L, MT-ND5, MT1X, MT3, MTDH, MTFR1L, MTMR9, MTPN, MTSS1, MTX2, MVB12B, MVD, MYBL2, MYCBP2, MYH10, MYL12A, MYL12B, MYL6, MYL6B, MYO10, MYO5A, MYT1L, MZT2A, MZT2B, N4BP2L2, NAA20, NAA38, NACA, NACAD, NAGK, NAP1L1, NAP1L3, NAP1L5, NAPA, NAPB, NAPG, NARS1, NASP, NAV1, NBEA, NBEAL1, NCAM1, NCAN, NCDN, NCOR1, NCS1, NDFIP1, NDN, NDRG2, NDRG4, NDUFA1, NDUFA11, NDUFA12, NDUFA13, NDUFA3, NDUFA5, NDUFA8, NDUFAF3, NDUFB1, NDUFB10, NDUFB11, NDUFB2, NDUFB3, NDUFB4, NDUFB5, NDUFB6, NDUFB7, NDUFB9, NDUFC1, NDUFC2, NDUFS2, NDUFS3, NDUFS4, NDUFS7, NDUFS8, NDUFV1, NDUFV2, NDUFV3, NECAP1, NEDD4L, NEDD8, NEFM, NES, NEU1, NEXMIF, NFASC, NFU1, NHERF1, NHLRC3, NICOL1, NIFK, NKIRAS1, NLRP1, NME4, NMNAT2, NNAT, NOB1, NOL4, NOL4L, NONO, NOP53, NOVA1, NOVA2, NPAS4, NPC2, NPDC1, NPM1, NPPC, NQO2, NR2F1, NR2F6, NR6A1, NREP, NRGN, NRP2, NRSN2, NRXN1, NRXN2, NRXN3, NSD3, NSF, NSFL1C, NSG1, NSG2, NT5C, NT5C3B, NTM, NTPCR, NTS, NUCB2, NUCLEOLIN, NUDCD2, NUDT14, NUDT15, NUDT3, NUDT5, NUP62, NUSAP1, NUTF2, OAT, OAZ1, OCIAD1, OCIAD2, ODC1, ODF2L, OGA, OLFM1, OLFM2, OPTN, ORAI2, ORC6, OS9, OSBPL8, OSTC, OXCT1, P4HTM, PABPC1, PAFAH1B1, PAFAH1B3, PAICS, PAK3, PAK5, PALM, PAPSS1, PAQR4, PARD6A, PARP1, PARP6, PAX3, PAX6, PAXX, PBX3, PCBP2, PCDH11X, PCDH7, PCDH8, PCLAF, PCLO, PCMT1, PCNA, PCSK1N, PDE4DIP, PDE6D, PDHA1, PDHX, PDIA6, PDK2, PDLIM7, PDPK1, PDPN, PDXK, PDZD11, PDZD4, PEBP1, PEG10, PET100, PEX39, PFDN2, PFKP, PFN1, PGAP1, PGAP4, PGD, PGM2L1, PGRMC1, PHAX, PHB1, PHB2, PHF5A, PHGDH, PHLDA1, PHLDA3, PHTF1, PHYHIPL, PIANP, PIGH, PIK3R1, PIMREG, PIP4K2B, PIP4P1, PIP4P2, PITHD1, PJA1, PJA2, PKIA, PKIG, PKM, PLA2G12A, PLCXD3, PLD3, PLEKHA1, PLEKHA3, PLEKHB2, PLIN2, PLIN3, PLK1, PLK2, PLPPR1, PMF1, PMM1, PNCK, PNKD, PNMA1, PNMA2, PNMA8A, PNPLA8, PODXL2, POLDIP2, POLE4, POLR2C, POLR2I, POLR2J3, POLR2K, POLR3GL, POMGNT2, PON2, POU2F2, POU3F2, PPDPF, PPFIA2, PPIA, PPIH, PPIL1, PPM1B, PPM1K, PPP1CA, PPP1CC, PPP1R11, PPP1R12A, PPP1R14C, PPP1R15A, PPP1R17, PPP1R1A, PPP1R2, PPP1R7, PPP1R9A, PPP2CB, PPP2R1A, PPP2R2B, PPP2R2C, PPP2R5B, PPP3CA, PPP3CB, PRADC1, PRAF2, PRDX1, PRDX4, PRDX5, PRDX6, PREPL, PRKACB, PRKAR1A, PRKAR1B, PRKAR2A, PRKAR2B, PRKCB, PRKCZ, PRKDC, PRMT2, PRNP, PRPSAP2, PRR13, PRR4, PRR7, PRRT2, PRSS23, PRTG, PSAP, PSAT1, PSD, PSD3, PSMA4, PSMB1, PSMD8, PSME3IP1, PSRC1, PTBP1, PTDSS1, PTGES2, PTGR1, PTN, PTPN5, PTPRA, PTPRN, PTPRO, PTPRS, PTRHD1, PTS, PTTG1, PXDN, QPRT, R3HCC1, R3HDM1, RAB11B, RAB13, RAB14, RAB18, RAB1A, RAB2A, RAB33A, RAB34, RAB3A, RAB3B, RAB3C, RAB4B, RAB6A, RAB6B, RAB7A, RABAC1, RABEP1, RABL6, RAC3, RACK1, RAD23A, RAI14, RALYL, RAMAC, RAN, RANBP1, RAP1GAP, RAP1GDS1, RASGRF1, RASL11B, RBFOX1, RBFOX2, RBM3, RBM8A, RBMX, RBPMS, RCAN2, RCC1, RCC2, RCHY1, RCN1, RDH11, REC8, REEP1, REEP2, REEP5, RELL2, REPIN1, REST, RETREG2, REV3L, REX1BD, RFC2, RFC4, RFK, RFX4, RGMA, RGS17, RGS2, RGS20, RHBDD2, RHEB, RHNO1, RHOA, RHOB, RHOC, RHOT1, RIC3, RING1, RIPOR2, RNASEH2A, RNF10, RNF11, RNF115, RNF130, RNF146, RNF167, RNF170, RNF24, RNF5, RNF7, RNMT, RNPS1, ROBO2, ROGDI, RPA1, RPA2, RPA3, RPAIN, RPL10, RPL10A, RPL11, RPL12, RPL13, RPL13A, RPL14, RPL15, RPL17, RPL18, RPL18A, RPL19, RPL21, RPL22, RPL22L1, RPL23, RPL23A, RPL24, RPL26, RPL27, RPL27A, RPL28, RPL29, RPL3, RPL30, RPL31, RPL32, RPL34, RPL35, RPL35A, RPL36, RPL36A, RPL37, RPL37A, RPL39, RPL39L, RPL4, RPL41, RPL5, RPL6, RPL7, RPL7A, RPL8, RPL9, RPLP0, RPLP1, RPLP2, RPN1, RPP25, RPS10, RPS11, RPS12, RPS13, RPS14, RPS15, RPS15A, RPS16, RPS18, RPS19, RPS2, RPS20, RPS21, RPS23, RPS24, RPS25, RPS27, RPS27A, RPS27L, RPS28, RPS29, RPS3, RPS3A, RPS4X, RPS4Y1, RPS5, RPS6, RPS6KL1, RPS7, RPS8, RPS9, RPSA, RPSA2, RRAGA, RRAGC, RRM2, RRS1, RSF1, RSL1D1, RSRC2, RSRP1, RTCA, RTCB, RTF1, RTL8A, RTL8C, RTN1, RTN2, RTN3, RTN4, RTRAF, RUFY2, RUFY3, RUNDC3A, RUNDC3B, RUNX1T1, RUVBL1, S100A10, S100A13, SAE1, SALL4, SAMD14, SARAF, SAT2, SBDS, SBK1, SBNO1, SC5D, SCAMP1, SCAMP5, SCAND1, SCAPER, SCARB2, SCCPDH, SCFD1, SCG2, SCG3, SCG5, SCN2A, SCN3B, SCOC, SCP2, SCRN1, SDC2, SDC3, SDHA, SDHAF3, SDHB, SEC11A, SEC11C, SEC61A2, SEC61G, SEC62, SECISBP2L, SELENOK, SELENOM, SELENOS, SELENOT, SELENOW, SEMA6D, SEPHS2, SERBP1, SERF2, SERINC1, SERINC3, SERP1, SERP2, SERPINE2, SERPING1, SERPINH1, SERPINI1, SESTD1, SET, SEZ6L2, SFPQ, SFRP1, SFRP2, SFXN3, SGO1, SH3BGRL, SH3BP5, SH3GL2, SH3KBP1, SHISA4, SHISA5, SHKBP1, SHMT2, SHTN1, SIAH1, SINHCAF, SIRT2, SIVA1, SIX3, SKP1, SLC12A5, SLC16A1, SLC1A5, SLC22A17, SLC25A11, SLC25A14, SLC25A26, SLC25A3, SLC25A4, SLC25A6, SLC2A1, SLC32A1, SLC35E2B, SLC38A1, SLC39A1, SLC39A3, SLC39A6, SLC3A2, SLC6A17, SLC8A1, SMAP1, SMAP2, SMARCA2, SMARCC1, SMARCC2, SMARCD3, SMC4, SMDT1, SMIM11, SMIM14, SMIM18, SMIM29, SMIM8, SMOC1, SMS, SNAP25, SNAP91, SNCA, SNCB, SNN, SNRNP27, SNRNP40, SNRPA, SNRPA1, SNRPB, SNRPC, SNRPD1, SNRPD2, SNRPD3, SNRPE, SNRPF, SNRPG, SNX10, SNX27, SNX3, SNX4, SOD1, SORBS2, SOX11, SOX2, SOX3, SOX4, SPARC, SPCS1, SPCS2, SPIN1, SPINT2, SPNS1, SPOCK2, SPRYD7, SPSB4, SPTAN1, SPTBN1, SQLE, SQSTM1, SRD5A1, SRI, SRPK2, SRRM4, SRSF1, SRSF2, SRSF3, SRSF7, SRSF9, SSB, SSBP1, SSBP2, SSR3, SSR4, SSRP1, SST, ST13, ST3GAL5, ST6GAL2, ST6GALNAC6, STARD3NL, STAU2, STMN1, STMN2, STMN3, STMN4, STOML2, STRBP, STUB1, STX12, STX7, STXBP1, SUCLA2, SUCLG1, SULT4A1, SV2A, SVBP, SYN1, SYNGR3, SYP, SYPL1, SYT1, SYT10, SYT11, SYT13, SYT5, SZRD1, TAF9, TAGLN3, TANC2, TAOK1, TAOK3, TAX1BP1, TBCB, TBCC, TCAF1, TCEA2, TCEAL1, TCEAL2, TCEAL3, TCEAL4, TCEAL5, TCEAL7, TCEAL9, TCF25, TCF3, TCF4, TCF7L2, TEAD2, TERF2IP, TEX264, TFDP2, TGIF1, TGIF2, TH, THOC6, THRA, THY1, TIMCC, TIMM13, TIMM17B, TIMP1, TIMP2, TJP1, TKT, TLCD3B, TLE1, TLE4, TLE5, TM2D1, TM2D3, TM7SF2, TMA16, TMED2, TMEFF2, TMEM123, TMEM132A, TMEM147, TMEM14A, TMEM14C, TMEM151B, TMEM160, TMEM178B, TMEM205, TMEM208, TMEM25, TMEM35A, TMEM50B, TMEM59, TMEM59L, TMEM63B, TMEM70, TMEM97, TMEM98, TMEM9B, TMOD2, TMSB10, TMSB15A, TMSB15B, TMSB4X, TMX1, TMX4, TNIK, TNRC6B, TNRC6C, TOLLIP, TOMM40, TOMM7, TOP2A, TPD52L1, TPI1, TPM2, TPM4, TPRKB, TPT1, TPX2, TRAPPC1, TRAPPC2L, TRAPPC3, TRAPPC4, TRAPPC6A, TRIAP1, TRIB2, TRIM2, TRIM28, TRIP6, TRMT112, TSC22D1, TSC22D3, TSG101, TSLIG3C, TSPAN13, TSPAN5, TSPAN6, TSPAN7, TSPYL1, TSPYL4, TTC3, TTC5, TTC9B, TTLL7, TTYH1, TUBA1A, TUBA1B, TUBA1C, TUBB2A, TUBB2B, TUBB4A, TUSC2, TUSC3, TXNDC12, TXNDC17, TXNL1, TYMS, TYW3, U2AF1, U2SURP, UBA52, UBB, UBC, UBE2A, UBE2B, UBE2C, UBE2D2, UBE2I, UBE2V2, UBL3, UBL4A, UBQLN2, UBXN4, UCHL1, UCP2, UFM1, UGCG, UNG, UPP1, UQCC6, UQCR10, UQCRC2, UQCRFS1, UQCRQ, UROS, USP11, USP22, USP44, UXT, VAMP2, VAPA, VAT1L, VBP1, VCAN, VDAC1, VDAC3, VEGFB, VGF, VIM, VMA22, VPS26B, VPS28, VPS29, VPS35, VPS4A, VSNL1, VSTM2L, VTI1B, WASHC3, WBP2, WDR13, WDR82, WIPF3, WSB2, WSCD1, XIAP, XKR4, XPR1, XRN2, YIPF3, YPEL3, YPEL5, YWHAB, YWHAE, YWHAG, YWHAH, YWHAQ, YWHAZ, ZBED11, ZBTB16, ZC2HC1A, ZC3H13, ZC3H6, ZCCHC12, ZCRB1, ZFAND2A, ZFAND5, ZFHX4, ZFP36L1, ZFR, ZFR2, ZIC3, ZMYND11, ZNF148, ZNF302, ZNF32, ZNF385D, ZNF397, ZNF428, ZNF467, ZNF511, ZNF580, ZNF583, ZNF677, ZNF793, ZNF804A, ZNF821, ZNHIT1, ZSCAN18, ZWINT, ZYG11B
Column: mmc2.xlsx-Sheet1-DEGNSCvsAll_symbols
Caption: range (green) lines shows no clear separation (Figure S3). Only 105 DEGs were identified (**Table S2**)  Table S2. DEG Lists for Total RNA-Seq and scRNA-Seq

Genes (45): ACAT2, ARC, ATP5F1E, ATP5ME, BLCAP, CARHSP1, CHCHD2, COPS9, COX6A1, CRABP1, DIRAS3, EBP, ERG28, FOS, GIPC1, H4C3, JUNB, LRRC61, MAP3K13, MSMO1, NAP1L3, NDUFA1, NDUFA3, NNAT, NPAS4, NRGN, NTS, RBCK1, RPL13, RPL38, RPL39, RPS26, RPS6, RTN1, S100A10, SCG5, SIX3, SLIRP, SQLE, SURF1, SYT10, TMSB15B, TOMM7, UBC, UQCRQ
Column: mmc2.xlsx-Sheet1-DEGHDvCTL_MAP2_NES-_SOX2-_symbols
Caption: range (green) lines shows no clear separation (Figure S3). Only 105 DEGs were identified (**Table S2**)  Table S2. DEG Lists for Total RNA-Seq and scRNA-Seq

Paper: PMC7066322
